Source: Rummagene, which extracts columns of genes from supplementary tables. Genes are given as human symbols even where the study used another organism, and not in the table's order.

Genes (17): TSPAN1, TSPAN10, TSPAN11, TSPAN12, TSPAN13, TSPAN14, TSPAN15, TSPAN16, TSPAN17, TSPAN2, TSPAN3, TSPAN4, TSPAN5, TSPAN6, TSPAN7, TSPAN8, TSPAN9
Column: genes-10-00885.nxml--Names_in_This_Study; genes-10-00885.nxml--TSPAN_Name
Caption: recognize, to some extent, characteristic residues that appear to be associated within certain subgroups (**Table 2**)  Subgroups and motifs of 17 tetraspanins in E. histolytica○NCSCPCAC

Paper: PMC6895871
